Paper: PMC10917667
Gene lists read by software from the paper's tables and supplementary files (Rummagene). Names were converted to human gene symbols, whatever the organism studied; row order is not kept.

Column: 41586_2024_7089_MOESM5_ESM.xlsx-Suppl_Table2_Reads_FACS_screen-Gene; 41586_2024_7089_MOESM6_ESM.xlsx-Suppl_Table3_Mageck_FACS-Gene
Genes (491): KLHL41 DCUN1D5 UCHL1 EPHA4 RPL18 FBXL7 UBE2O ALB ZBTB38 ZBTB24 FBXL13 PPP4C DDA1 KLHL1 RBBP7 RCC1 EIF4A1 UBE2D3 LRRC58 ASB11 TRMT112 FBXO7 PWP1 SKP2 DCAF10 ENC1 PTPRJ KLHL24 LZTR1 TRIML2 TLE2 FBXL6 FBXO41 UBE2T ERCC8 LRRC28 FBXW12 GPRASP1 ZBTB1 KLHL15 ELOC KLHL28 CAND1 KBTBD4 NACC1 RPS18 FBXO42 BIRC6 ABTB1 KLHL26 ASB16 COPS8 DCAF11 ATG16L1 ZBTB45 CTNS CUL3 POC1B RBFOX1 RBBP5 NUP43 UBE2V2 FBXW10B COPS6 CBL ASB3 ZBTB18 SOCS1 ASB18 FAM9A ZBTB34 ZBTB46 ELOA TMEM39A IVNS1ABP ANXA10 NACC2 SYCE1 CRBN KLHL20 DTL UBE2M RHOBTB1 TTC23 KLHL27 BTBD8 SLX4 GABRA4 UBE2C ZBTB17 BTBD6 RHOBTB3 UBE2E3 KLHL11 AARS1 CUL5 RPL34 UBE2J1 DCAF15 BTBD19 KLHDC3 RPS6 RPS14 UBE2S WDR5B ASB9 CROT KLHL10 HTR1D DCAF7 SRSF3 DCAF17 TSG101 RNF111 FBXL2 SHISA9 ZBTB10 ATXN3 FEM1B ZBTB14 GGPS1 BTBD10 BCL6B GSTCD FBXL18 KLHL23 POSTN COPS7A DCAF12 FBH1 KLHL3 SPC24 RBBP4 FEM1C IBTK ZSWIM2 FBXW11 FBXO40 DCAF16 ASB7 ARID1A CDC34 RPL7 UBE2E2 ZBTB6 ABTB3 UBE2L6 ELOB RBX1 CUL4B FBXO44 UBE2F SOCS2 FBXO25 WDR53 UBE2H FBXO10 UBE2QL1 FBXO24 SKIC8 SPOP CDO1 KCTD9 DET1 MTMR1 ZBTB7B UBE2B MTMR8 RPL23 KBTBD6 ZBTB44 FBXO39 ZBTB8B BTBD2 KDM2B SOCS3 KLHL32 WDR26 CCIN TRIM40 NAE1 SENP8 ZBTB33 CCNF GPS1 ZBTB4 SPOPL FBXO43 ZBTB42 TDRD7 DCAF4 COPS3 KLHL34 DCUN1D1 UBE2U KLHL38 FBXO4 KLHL29 KLHL31 CLP1 ASB15 RHOBTB2 WDR59 UBE2Z ASB14 WSB2 KLHL25 DDB1 KBTBD3 KIF11 UBE2R2 FBXO36 RRM1 GSTZ1 ZBTB47 COPS2 UBE2W HIC1 ZBTB48 PAFAH1B1 FBXL16 KLHL18 COPS5 TLE1 TRPC4AP DCUN1D3 FBXO15 DCAF5 KLHL4 CHI3L1 FBXO28 KLHL40 CISH ADCK1 KLHL9 TMX3 HNRNPL RPL5 SRSF2 GINS2 KBTBD2 FBXL22 NELL1 APPBP2 ABTB2 GAN RPS9 FBXW7 KARS1 TTC17 COPS9 KLHL36 MAT2A GZF1 FBXW8 MYNN ZBTB26 LGALS3BP SOCS4 OLIG2 FBXO21 SNU13 TSPAN5 PHIP BTBD3 FBXO8 ELOA2 PATZ1 ZBTB12 FBXW9 SOCS6 UBE2D4 BTBD7 COPS4 COP1 KBTBD8 PCNA CCL11 FBXL17 ZBTB40 AHCY ZSWIM6 LRRC14 CUL4A KLHL14 FBXL8 PUF60 SCUBE2 FBXL5 ZBTB8A ZBTB3 DCUN1D4 CCT3 FBXO32 ZBTB32 UCHL3 ZBTB35 UBE2A CDCA8 ECT2L RPS19 BTRC CUL2 WDR5 KLHL6 AOPEP ASB6 ZSWIM5 KLHL13 GABRE NLE1 FBXO31 RCBTB2 RPL3 FBXW2 RAD51 PHB2 FBXO45 FBXO22 ZBTB16 GCSAM ZBTB41 NAPB FBXO6 ASB4 KEAP1 UEVLD KLHDC2 WSB1 UBA3 USP21 EED DCAF6 ZBTB39 SMC2 PHF5A ARSD SOCS7 KCTD10 PHEX FBXL12 UBE2D2 CIAO1 KBTBD12 GRWD1 WDTC1 HIC2 FBXO17 DDB2 KLHL7 CAPZA3 ZBTB2 FBXO5 RACK1 KATNB1 KLHL2 UBE2L3 KLHL17 FBXL15 ASB17 ANKFY1 CHEK1 AGTR2 KLHL30 FBXW5 FBXL19 BTBD1 DCAF13 FBXO46 BACH1 PSMB3 ASB2 FEM1A BACH2 ZBTB20 UBE2N KBTBD13 BRWD1 LIN7A UBE2Q1 ZYG11B KLHL8 ZBTB43 SNRNP40 UBE2D1 FBXL20 FBXL4 ASB10 BCL6 KLHL21 BTBD17 SMU1 FBXO30 RFC2 FBXO3 TLE3 ATP6V0C RPS12 DCUN1D2 PELI2 CUL7 OSGEP KBTBD7 ZBTB7A CUL1 AMBRA1 FBXO38 TMEM33 RPL9 FBXW10 UBE2Q2 ZBTB21 UBA6 RNF7 FBXO48 GNB2 ASB8 UBE2E1 KLHL5 GAPDH RPLP0 FBXO33 ZBTB25 PSMA2 MNAT1 ZBTB22 DHX15 UBE2K WDR82 RCBTB1 FBXL14 ASB1 TOR1AIP2 ASB12 KLHL12 ASB13 CAND2 BTBD18 GMCL1 FBXO2 UBE2I EIF4A3 FBXO16 BTBD16 UBE2G2 SKP1 COPS7B FBXW4 FBXO27 SWAP70 WDR12 PPP3CA TEX30 ZSWIM8 ZBTB5 ZBTB49 UBA1 ESCO1 DCAF1 FBXL3 CUL9 KLHL35 ZBTB7C SOCS5 UBE2G1 BTBD9 FBXO9 ZBTB37 KLHL22 HNRNPK FBXO34 KBTBD11 DCAF8 GLP1R AKTIP FBXO47 FBXO11 VHL ADIPOQ ZBTB9 ZBTB11 LRR1 ASB5 WDR76 PRAME UBE2NL UBE2V1 KDM2A ACSL5 TNFAIP1 UBE2J2

Column: 41586_2024_7089_MOESM7_ESM.xlsx-Suppl_Table4_Reads_viability-Gene; 41586_2024_7089_MOESM8_ESM.xlsx-Suppl_Table5_MAGeCK_viability-Gene
Genes (826): MYSM1 FBXW9 RNF217 RNF39 WDTC1 ARIH1 TTC3 PHRF1 TRAF7 FEM1C TRIM48 USP15 ANAPC5 RFPL4AL1 RNF11 UBE2L3 HECTD4 USP48 EIF3F RNF113A FBXL3 UBA52 HECW1 KLHDC3 ANKIB1 CUL4A RNF182 MAGEA8 ASB9 RNF183 MNAT1 RNF123 NEDD4 USP32 BTBD6 TRIM24 MAGEE1 FBXO9 UBE2V1 BIRC2 MAGEB2 FBXO31 SPSB2 PAN2 FBXO36 E4F1 TRIM4 FBXO38 CYLD RNF38 UBE2G1 USP16 MGRN1 TRIM17 TRIM49D1 CUL3 PPIL2 MAGEB5 DCAF1 SIAH1 USP43 TRIM49C TBL1X MKRN1 UBE2V2 ANAPC1 PDLIM2 RAPSN UBE3B USP26 ASB14 MKRN2 NCCRP1 DDA1 CDC20 MDM4 CBLL1 RNF17 MAGEB3 MED8 DCAF4L2 NOSIP TRIM15 USP37 KLHL40 DTX1 ZFPL1 MPND NFX1 USP17L7 DTL KCTD11 ASB17 RNF148 ZFTRAF1 USP17L10 RNF19A SHPRH ZYG11B USP11 KLHL24 TRIM39 MAGED1 ANAPC10 TRIM46 CBLB FBXL19 SIAH3 MAP3K1 IRF2BP2 MID1 RNF41 TRIM9 PJA2 UBE2R2 TRIM72 PCGF6 UBE2A VCPIP1 TRAF6 KLHL25 RNF150 NSMCE3 PEX12 FBXO34 RNF26 FBXO11 UBE2QL1 TRIM21 TRIM47 TRIM68 FBXO21 ELOC FBXL8 COPS6 FBXL15 DTX4 BIRC3 USP14 TMEM129 ZNF598 TRIM36 KLHL12 TRAF1 RSPRY1 MAGEC2 FBXL18 KLHL42 UBE2NL RNF208 USP19 ANAPC2 HLTF SKP2 NEURL3 WWP1 CCNF FBXL2 RNF146 TRIM40 HECTD3 WSB2 GMCL2 KCTD10 BTRC RNF225 USP54 MUL1 RNF138 BRAP FBXW11 FBXO16 PDZRN4 ZNRF1 FBXO33 UBB DCAF4 RNF185 SHARPIN CNOT4 TRIM71 MAGEB18 RNF145 OTULIN USP33 UBE2H ASB16 UCHL5 ZNRF4 HERC1 RNF157 VPS8 ARK2C USP42 KDM2A TRIM38 ASB4 NSMCE1 USP44 NEURL1 TRIM75 MAGEB4 KLHL3 USP9X UNKL HECW2 RNF32 UBE2T OTUD5 KLHL21 CGRRF1 RAB40A MAGEB10 NEDD8 WDR26 TRIM7 UBR2 UBE2J1 SKP1 ZYG11A RNF130 TRIM43 CUL4B MAGEE2 VHL RNF13 FBH1 USP17L1 UBE2U PSMD14 SCAF11 MSL1 ZRANB1 ZFAND4 JOSD2 UBR4 PEX10 XIAP TRIML1 LNX1 LONRF1 TRIM5 FEM1A FBXL20 MAGEA10 ATRX AMBRA1 USP17L2 RAG1 RBX1 OTUD3 TRIM2 MAGEH1 TRIM8 RNF207 ATXN3L TNFAIP1 FBXW12 HECTD2 DCAF12L1 OTUD7A RPS19 KCTD5 KBTBD4 OTUD6A RNF6 RPS27A RNF8 MAGEA4 USP17L3 RNF220 XRN1 HECTD1 USP28 KLHL15 DCAF16 RNF113B COP1 RNF114 MDM2 AREL1 MAGEB6 USP39 TRIM56 FBXW7 UBC RNF5 AFF4 UBR5 MAGEC3 TAF1D CDC23 SPSB1 UBE2D2 DCAF6 DCAF8L1 TRIM31 KDM2B ASB7 KLHDC2 MYLIP CISH FBXO6 ASB8 FBXL16 RNF128 WDR59 TRIM59 ZFP91 KCTD13 FBXO10 RNF7 CDCA3 USP38 ANKRD9 FBXL7 BIRC6 TRIM64C KBTBD7 FBXO4 ZUP1 RNF214 OTULINL TRIM63 CUL9 CDC27 KDM1B OTUD4 JOSD1 AMFR UBE2D1 RNFT2 FBXO42 KBTBD13 DCAF15 USP22 FBXO27 KBTBD11 FBXL12 JADE2 FBXW2 TRAF2 RNF144B PLAG1 TRIM16 USP53 PHIP MAGEA3 RFPL3 LNX2 UBE2M RNF186 ASB10 PRAME TULP4 FBXO45 OBI1 RNF24 UEVLD MINDY3 MEX3D TRIM11 CUL1 TRPC4AP FBXO22 KBTBD6 MARCHF6 MECOM NFXL1 FBXO40 RFPL1 FBXW10 RNF215 RBCK1 KLHL2 ITCH UHRF2 KLHDC1 RNF103 RNF139 TRIM65 VPS18 COPS5 RFPL4A TRIM42 MARCHF3 CBL RC3H2 TRIM25 COPS4 KBTBD8 TRAF4 USP47 USP8 TRIM67 DCAF7 UCHL3 FBXO41 USP46 MARCHF11 VPS41 TRIM51 NDFIP1 TRIM43B RCHY1 UBE2Q2 UBE4A LRSAM1 KLHL9 FBXW5 RFPL4B NEDD4L RNF167 KCTD6 RAB40B DCAF8 FBXW8 TRIM29 DIMT1 PJA1 BIRC7 RNF180 MARCHF9 RNF169 RFWD3 RMND5B USP7 MAGED2 TOPORS RNF213 FBXW4 UPF1 ANAPC4 MKRN3 SOCS5 RC3H1 TRIM49B PCGF1 ASB15 WDSUB1 SH3RF1 KLHL7 UBE2G2 SOCS1 OTUB1 MINDY1 OTUD6B MINDY4 USP45 TRIM37 DCST1 DPF1 USP6 RABGEF1 ZBTB16 UBE2Z ASB13 AIRE ZNF511 RNF181 CDC26 DCAF10 FANCL USP30 RNF20 TRIM54 PHB2 MAGED4 CHFR BTBD1 PCGF5 MINDY2 NDFIP2 UBE4B SYVN1 HERC3 FZR1 RNF224 TRIM60 RNF122 MARCHF10 RNF112 RNF19B UBE2N FBXL4 FBXO28 MAGEA6 SENP8 DPF2 PCGF3 WSB1 MEFV FBXL14 YOD1 USP31 NEURL4 MAGEB16 RNF223 IRF2BPL DCAF5 TRIM23 TRIM3 JADE1 MEX3C FBXO44 FBXO17 UBE2W PRKN UCHL1 UBR1 RFFL UHRF1 RBBP6 USP1 USP5 RNF166 PELI3 RNF212 TRAF3 FBXO48 UBAC1 DCAF12 MAGEA9 UBA3 UBE2D4 PCGF2 ZFAND3 FEM1B CAND2 ERCC8 TRIM58 SOCS3 APPBP2 DCUN1D3 MAGEB1 DDB1 ZFAND6 RNF149 FSD1L ASB6 USP50 USP40 RING1 HERC2 USP20 TRIM52 MIB1 TRIM62 UBE2O LZTR1 DCAF12L2 RNF133 OTUD7B PLAGL1 RNF125 MEX3A KLHL17 TRIM27 RNF34 SOCS4 USP21 KLHL36 DET1 CUL5 PCBP2 IRF2BP1 GAN SH3RF3 FBXL6 UBE2J2 FBXO46 UBE2F MEX3B DDB2 CDC16 CUL7 LONRF2 RNF126 RNF115 FBXL13 OTUB2 CAND1 ASB3 FBXO39 SMURF2 TRIM6 TRIM34 HERC5 DTX2 ANAPC11 PELI1 FBXO47 BAP1 NHLRC1 HACE1 ZC3HC1 BRCA1 KCTD21 SPSB4 RAD18 UBOX5 FBXL17 PEX2 HUWE1 SOCS2 KBTBD3 TRIM10 ZSWIM8 RNF151 FBXO32 LTN1 UBE3C USP18 RNF175 DTX3 TRIM69 KLHL18 KLHL13 MYCBP2 CCNB1IP1 ZNRF2 RNF222 UBE2L5 ASB18 KLHL11 RNF141 USP10 FBXL22 MAGEA2 ZXDC RAB40C VPS11 TRIM35 DESI2 TRIM44 TRIM55 TRIM32 USP29 RMND5A MAGEA1 UBE2E2 DCUN1D5 UBE2D3 NSD2 KCTD9 G2E3 FBXO43 RNF168 TRAIP MAEA MAGEA11 USP27X TRO SOCS6 CUL2 CRBN NEURL1B DCUN1D4 RNFT1 FBXO2 UBE2K SIAH2 UBE3A UBA1 TRIM61 USP35 KMT2C DZIP3 USP3 CDC20B USP17L15 DCAF17 FBXO25 KLHL8 UBE2C TRIM41 ATXN3 UBE2L6 HERC6 UBE2Q1 KMT2D ANAPC13 AKTIP WWP2 USP24 TRIM50 USP51 LRRC41 RNF152 TRIM22 FBXO3 BABAM2 OSTM1 ALG13 ASB1 KBTBD12 TRIB1 USP2 UBE2E1 JADE3 TRIP12 MAGEL2 RNF4 FBXO30 RNF31 KCTD17 USP36 RNF14 RNF10 ANAPC7 DCUN1D2 ZNF280A ASB12 MARCHF2 ZNF521 USP34 BMI1 DCAF4L1 DCAF8L2 LONRF3 RLF TRIM26 NAE1 UBE2E3 RNF2 USP25 NDN OTUD1 KLHL20 USP12 ZSWIM2 BRCC3 BARD1 KEAP1 MARCHF4 SPOPL COMMD1 UBA6 DCAF11 UBR7 LRR1 FBXL5 ASB11 WDR5B RNF44 PHF7 BFAR MSL2 SH3RF2 MARCHF7 SMURF1 HERC4 ZNF341 PDZRN3 USP17L8 KLHL22 RNF170 UBE2S TNFAIP3 ARIH2 FBXO24 TRIM45 POLR2L USP13 MARCHF5 MID2 KCTD7 ELOB ASB2 KCMF1 MARCHF1 FBXO7 RFPL2 ASB5 UBE2B RNF43 MAGEC1 USP49 UBR3 KLHL10 MAGEB17 RNF40 UBE3D PPP1R11 ZNRF3 IHO1 FBXO15 CBLC RNF135 USP4 USP9Y MINDY4B MAGEF1 RNF111 RNF121 SPOP RNF187 KLHDC10 STAMBPL1 LOC100533997 RNF25 PELI2 SOCS7 MAGEA12 SPSB3 DTX3L ZER1 RLIM ZFAND5 TRIM77 CBLL2 MARCHF8 PRPF19 RNF144A STUB1 UNK RNF216 DCUN1D1 TRIM33 DCAF13 NEURL2 TRIML2 MIB2 TRIM13 CDC34 STAMBP
